Paper: PMC11514786
Gene lists read by software from the paper's tables and supplementary files (Rummagene). Names were converted to human gene symbols, whatever the organism studied; row order is not kept.

Column: fvets-11-1477357.nxml-Table_2-Criteria_number
Genes (10): C12orf57 C2 C3 C4A C5 C6 C7 C9 PLAC8 SUPT20H
